Gene lists read by software from the paper's tables and supplementary files (Rummagene). Names were converted to human gene symbols, whatever the organism studied; row order is not kept.

Genes (8): CEMIP2, FCRL2, HLA-DQA1, HLA-DQB1, PTPRA, PTPRF, TNFRSF10A, VAMP8
Column: ISRN2014-637295.nxml--Potential_target_of_MARCH9
Caption: after their identification, the physiological role of most MARCH proteins still requires further elucidation. **Table 2**  Summary of the key features of each MARCH protein and its experimentally validated targetsMARCH1MARCH2MARCH3MARCH4MARCH5(MITOL)MARCH6(TEB4)MARCH7(Axot)MARCH8(c-MIR)MARCH9MARCH10MARCH11

Genes (11): MARCHF1, MARCHF10, MARCHF11, MARCHF2, MARCHF3, MARCHF4, MARCHF5, MARCHF6, MARCHF7, MARCHF8, MARCHF9
Column: ISRN2014-637295.nxml--Protein

Paper: PMC4897099
